Source: Rummagene, which extracts columns of genes from supplementary tables. Genes are given as human symbols even where the study used another organism, and not in the table's order.

Genes (7): CD276, CEACAM5, EGFR, ERBB2, FOLH1, GPC3, ROR1
Column: fimmu-16-1564998.nxml-Table_1-Target_Antigen

Paper: PMC12371366
